Paper: PMC13729423
Source: Rummagene, which extracts columns of genes from supplementary tables. Genes are given as human symbols even where the study used another organism, and not in the table's order.

Column: v1.xml-Table_1-Gene_name
Genes (9): ANGPTL4 C1QTNF6 DARS2 DNAJB4 FERMT1 GAPDH KRT8 LGR4 PTTG1

Column: 13019_2026_4646_MOESM1_ESM.xlsx-Supplementary_Table_2-Supplementary_Table_2_DEAERGs_screened_by_univariate_Cox_analysis_as_candidate_survival-related_genes
Genes (55): AGER AHNAK2 ALDH2 ANGPTL4 AURKA BUB1 BZW2 C1QTNF6 CAT CCNA2 CCNB1 CCNE1 CCT3 CDC20 CDC25C CDC45 CDK1 CENPF CHEK1 CPS1 CX3CR1 CYP4B1 DARS2 DLC1 DNAJB4 ECT2 EXO1 FERMT1 GAPDH GPX3 HMGA1 HMMR KIF23 KRT18 KRT8 LAMA3 LGR4 LIFR LMNB1 MCM6 MIF MKI67 MOCS1 NUSAP1 PAICS PLK1 PTTG1 RACGAP1 RNASE1 SELENBP1 SLC16A3 SLC2A1 TACC3 TPI1 UHRF1

Column: 13019_2026_4646_MOESM1_ESM.xlsx-Supplementary_Table_3-Supplementary_Table_3_LASSO_analysis_result_file
Genes (15): AHNAK2 ANGPTL4 C1QTNF6 CDC25C CPS1 DARS2 DNAJB4 FERMT1 GAPDH GPX3 KRT8 LAMA3 LGR4 LIFR PTTG1

Column: 13019_2026_4646_MOESM1_ESM.xlsx-Supplementary_Table_4-Supplementary_Table_4_DEGs_between_high-_and_low-risk_groups
Genes (179): ABCA3 ABCC2 ADH1B ADM AGER AGR3 AKAP12 AKR1B10 AKR1C2 ALOX15B ANGPTL4 ANKRD65 ANLN APOD AQP4 AQP5 ASPH ATP13A4 B3GNT8 BIRC5 BMAL2 C11orf86 C16orf89 C1QTNF6 C1orf116 C4BPA C7 CACNA2D2 CCNA2 CCNB1 CD207 CDA CDC20 CDC6 CDCA5 CEACAM6 CHIT1 CLDN18 CLDN2 CLIC6 CPLX2 CPS1 CRLF1 CRYM CTSE CTSH CXCL14 CXCL17 CXCL5 CYP24A1 CYP4B1 DEFB1 DKK1 DMBT1 DPP4 EGLN3 FCER1A FCGBP FGA FGB FMO5 FOLR1 FOSL1 FOXM1 GFRA3 GGT6 GGTLC1 GJB2 GJB3 GPC4 GPX2 HABP2 HJURP HMGA1 HOPX INHA INMT INSL4 IRX2 IRX5 KCNK5 KIF2C KLK11 KLK6 KRT16 KRT17 KRT6A KRT6B KRT81 KYNU LAMA3 LAMC2 LMO3 LPCAT1 LPL LYPD3 MAGEA3 MBIP MGP MKI67 MS4A15 MUC21 MUC5B MYBL2 MYEOV NAPSA NCAPG NCAPH NCCRP1 NDNF NEK2 NKX2-1 NPC2 NTS OAS1 OPN3 PARM1 PBK PCP4 PCP4L1 PEBP4 PGC PIGR PKP2 PLA2G1B PLK1 PLOD2 POPDC3 PPP1R1B PPP2R2C PRC1 PSCA PTGDS PTGES RHOV RNASE1 RRM2 RSPO3 S100A16 S100P SACK1A SCGB1A1 SCGB3A1 SCGB3A2 SCNN1B SCTR SDCBP2 SELENBP1 SERPINB3 SERPINB5 SFTA2 SFTA3 SFTPA1 SFTPA2 SFTPB SFTPC SFTPD SLC22A31 SLC2A1 SLC34A2 SLC7A5 ST3GAL5 STC1 STC2 SUSD2 SUSD4 TFF1 TK1 TMPRSS2 TNS4 TOP2A TPX2 TRIM29 TXNRD1 UBE2C UPK1B VSIG2 WFDC2 WIF1
